Paper: PMC6486482 (part 2 of 3)
Source: Rummagene, which extracts columns of genes from supplementary tables. Genes are given as human symbols even where the study used another organism, and not in the table's order.

Column: mmc5.xlsx-related_to_Fig2g_s2c-Unnamed_1
Genes (1061): LPXN DBP IKBKG CA12 DNAJC16 PTX3 CEMP1 C1QBP CST4 TOP1 CENPP GPR137 HNRNPD LYPD1 ISYNA1 TNFRSF11B VAT1L ENTPD5 CSF2 GPR132 SAMD8 MTHFD2L SIPA1L3 SYNC THSD4 TOMM34 RRP1 TOX2 FTL SEMA3C RPL14 ZNF333 MMACHC MRPL15 PFDN2 TMX4 RAB5B TPT1 ANKDD1A TKFC TUT7 MME THAP3 CHST2 RANBP1 YARS1 CADM1 FHOD3 H2BC5 ZNF337 ELP5 NAMPT H6PD REC8 SP140 HEATR4 VPS4A STEAP3 CYP26B1 CFAP263 GRK6 DCDC2B LOXL3 RPS25 TBX3 FOSL1 CDHR2 ADGRF1 CACNA2D3 NPRL3 TSPAN14 GPS1 RETREG3 DUSP6 CBLN3 DNAJC14 EPRS1 DPP4 PHYKPL RBPJ EXOSC9 BCL2A1 FOXH1 KLC2 AIDA RAB13 TYMS USP49 ACIN1 IL11 PROCR GNPDA1 EREG RPL35A BMP2K PGD ERCC1 KCNJ15 FLRT2 RBM8A BUD31 SNRNP25 SLC26A8 TXNDC17 OBSCN CLDN11 CD44 MPV17L2 E2F7 RAD9A C1orf159 CIDEB PRR19 SRR PLGRKT NTM MACROH2A1 SRA1 ESRRA PARP1 GDF9 ARSD NOC2L FKRP ZC3H14 PRKCZ SPRN MFSD11 SRRM1 ZNF792 NKIRAS2 DRC5 CAPN2 MYO19 ZNF575 VEGFB CST2 CNIH3 TUBB4B CXCL1 SOCS3 HMGA1 ZNF697 MMP3 CDT1 MXD3 STK17A RPL18 CMSS1 SPNS2 GFM2 TRIM45 SLC24A5 KLC4 ZNF584 IFI16 SOD2 HOMER3 DAZAP2 GABRA2 TMEM120B ITGA2 GM2A CEBPD UBXN11 GJB2 SRPK1 FAM227B IL24 PCBP2 ATG10 GK TBC1D8 ARPC1B LYAR PMPCB RRS1 SMAP2 IL6ST PSMB7 NACA CCDC157 BCL7A CRYZ ST6GALNAC2 SPSB3 PYCARD BAIAP3 BRICD5 RALA FTSJ3 PXN CRAT XPO1 SAA2 COA4 TCEA1 C3 RRP12 MED31 PIP4P1 CRBN SQOR FMNL2 TMEM92 MRAP NAPEPLD SBF2 MRPL17 ACSM4 TPGS2 TESK2 CLEC11A RBM25 TGM2 BTN2A2 HIPK2 CTSS ARG2 PITPNC1 COX11 MRPS18C ICAM1 B9D1 CARS1 NAP1L1 SERPINA9 SERPINB3 GJA1 SLC25A35 IRS1 MLX GTF2F2 IL13RA2 RNPEP FAM169A PPP1R14B ARHGAP30 BCAN ARMC5 SPIDR FAM151A CEP250 WDR20 COLEC10 NAA38 NRP1 CNEP1R1 HSPA4 RNF128 HGF DGLUCY ALDH6A1 PITX1 JADE2 HNRNPC DTNA NR2C2 HEATR1 NAA15 CEP76 HK2 SLC4A5 DUSP4 BIRC3 KAZN ERCC5 USB1 PLPP1 PLEKHN1 COQ4 SERPINA12 MIP AHNAK2 YWHAE ACAD8 MAFF PLA2G6 RSL24D1 RPS24 CST1 MTX1 TNIP3 SLC6A15 COL10A1 PTPMT1 SQSTM1 DENND4C OGFRL1 H2AC21 ATP1B1 NUDT17 MEIOC PES1 DDIT3 ARHGAP22 MTMR10 HEPHL1 DALRD3 GRIN3B CSF3 SYF2 PPP2R5D LBX2 ENO2 PNCK RANGAP1 CRELD2 ZNFX1 RAD50 RHBDL2 KCNIP4 PDAP1 BCR COPS9 SPAG17 ERAP1 NME7 IAH1 ZFPM2 SERPINE3 SETD6 CFAP57 ATP5PD CUL9 IL17D ZC3H12C UAP1L1 HSPA9 BHLHE40 ICAM2 KANSL1L KCNMA1 SLC16A6 FCGR1A PLPP6 ZNF30 SLC38A6 DDI2 LCORL GDF15 SERPINB8 ABCC4 PRKDC AKR1B1 SCG5 ANKRD23 C19orf44 LNX1 RSL1D1 DDX21 TIAM2 DIRAS1 PTCD1 SLC3A1 UNKL PLAU ECE2 THAP10 VTI1B LRRC17 BRMS1 CCDC136 CLBA1 ZACN NUDT1 NUDT13 ACO2 HPCAL1 VGF CCNE2 SLFN5 NDUFAF7 GLB1L3 PTRH2 JMJD4 SELENOP SIAE SERPINB4 ZNF771 PTOV1 BRD7 FERMT3 GLIPR1 VAT1 MMP14 EYA3 MGST1 TIPARP TCIM RABL2B SGSH C2CD2 LIF SLC27A5 DEDD TMEM80 PARP4 MTERF4 PRDM12 MEN1 FLRT3 THRA LRP11 NRIP3 TIGD6 SNRPD3 SRRM2 NFKBIB CEP95 IGF2 PYROXD1 SP100 TJP2 CCNK RPL28 TPRKB SLC25A37 UNC45A NT5E ANP32B SSPN PRKD3 DYNLT4 TVP23A TUBB6 TUBGCP2 GLIS2 ABHD16B MOCS2 FBXO44 RAP1GAP2 ATP1A2 MAPK13 CLCN3 GCFC2 ADM PRDX2 DNM1L TOR4A ATG4D ACTMAP SNAP47 ZNHIT2 ZC3H12A BMAL2 ENDOG FLRT1 CEP170 BCAS1 C7orf57 ATP2B1 ABL2 DCLRE1C RPL36 SPAG8 CEBPZ RPL32 DCBLD1 ACAT2 RRM2 SNX22 EID2 TNRC6B TNFRSF1B SEMA3A CST3 SYNE2 ACSBG1 ORMDL2 LRRC14 TBCD VEGFC OAZ3 SLC15A3 RPS19 NOXO1 PHLDA1 FGF7 MGST2 LMNB2 CACNA1A POLR2F GREM1 MMP1 TCHP HS3ST3A1 DOC2A TMCO6 PAQR4 PAFAH1B3 RIPK2 NT5DC1 GULP1 NMT2 POLR1G GPS2 CORO2B IGF2BP3 CSNK1D ANKRD11 SLC26A2 ACO1 TATDN1 RNF40 XRRA1 THBD NUDT6 UXS1 CCDC85B WNT7B CD82 CUL1 CRLF1 SLC5A10 DHRS7 CLVS1 NAV2 LTO1 CLDN14 ZBTB46 RIN1 GCSAM RPL31 PDLIM4 MGLL HECTD2 PREX1 CCNH RRAD LPCAT3 TSC22D1 INTS11 TMEM79 FOXP3 CIRBP ERBB2 NALF1 MID1IP1 DNAJC2 PAQR3 MSMP PLOD3 DNTTIP2 SYT7 VIL1 PDE4B GLS2 SPATA6L IARS1 MTIF3 VEPH1 EIF4B RPS6KA3 S100A6 STC1 ABRAXAS1 STK16 XRCC1 SLC26A1 IRF3 GLT8D1 EEF1D BEST1 NIPBL CLGN CHERP ANKRD13C NMT1 ICAM3 ACSM3 SRSF9 SAMD11 MEA1 PPP1R15A CLCN2 KCTD2 PERM1 SLC6A8 DNAJB1 ZNF804A CP NEFL BAIAP2L1 NOP16 RPL11 CRMP1 USP36 FBXL13 DUSP12 TUBGCP4 ADCY3 EIF3H TAFA3 LRSAM1 GJD3 LTBP2 PDPN HSPB6 TCEAL7 ANTXR2 ARAP1 TMEM213 SMAD1 RPE65 SLC7A2 PRPF4 DNAH5 GEM CASQ1 KCP COLEC12 POLA2 CSGALNACT1 LGALS3 WDR6 PDE7B RMND5B DOCK4 ZFC3H1 EEIG1 ASNS NOX1 CXCL5 TSPAN31 FAM184B TMEM53 CEP290 PCGF2 TM4SF1 LRRC75A ANGPT4 SMIM3 CRYBG3 SAMD14 MST1 MISFA TNFRSF10D UTP18 AMPD3 CTSL TMEM156 AGRN CTSA MCM7 PALS1 RPAIN DCHS1 METTL5 RAD1 NINJ1 HSPA5 TMEM151B RNF141 IRAK2 NUMB NTSR1 ST3GAL6 HCAR1 EGR2 TNFSF8 PCGF1 EMP1 BMP2 SIL1 FIRRM PPP1R35 ANKRD6 EYS LRRC15 SFI1 CNBP CFAP119 KIF7 WDR83OS LSMEM2 MMEL1 GDNF VEGFA FTH1 ANPEP CYFIP1 TNFRSF10B COL7A1 TMEM38B TSSK6 TTI2 NPC1 DPF3 TPBG CLDN1 CREBL2 IRGQ ATP6V1B2 LRCH2 OARD1 TRIM25 SLC9A3 LAMC2 HAS2 GFPT2 GPR68 IFNA1 DNASE1 FAM149B1 LENG1 ACOT2 KLHL28 ATR SERPINA1 FIZ1 PTGS2 RNF34 EFCAB10 SLC18A2 TRIM55 CIMIP2A HFE PDIA4 NDRG1 NOP14 EPB41L3 NEDD4L PDGFRA FLG GPX1 PPP3R1 RAC2 DDIT4 CENPF E2F5 TSPYL2 ELOVL6 CEP295 SVEP1 DNM2 IL1A FER1L6 WLS FARSA HERC3 FKBP1A PFKFB2 PLTP CCR7 FANCA VGLL4 TIMM17B SLAMF8 DRC4 AOX1 CCDC159 KYNU SLC35E4 TYRP1 MXRA5 SFRP1 CFAP157 MRPL46 SPATA32 SUMF2 BCCIP VPS9D1 CXCL8 TMEM158 DDTL ZNF217 CXCL2 WNT16 MAGI2 GPX3 RPF2 ZNF438 COA6 SH2B3 CLU SH2D4A SLA2 TBC1D10B PEG10 JUN ANKS1B PTPN3 CABP7 ITFG2 TFIP11 EIF2B1 NABP1 PDCD11 DHX32 DNAJC10 TMEM132A CSTB TCP11L1 HPD MMP10 COQ6 GTF3A CLDN16 PARD6G HSPE1 TRUB2 LRRC39 AUNIP SLC35F2 HRAS SPOUT1 OSTN EGFR ERFE QPCT PIGH SLC38A1 USP12 P2RY11 HSPD1 IL31RA ENTPD1 ELK3 NPTX1 FUT8 LHFPL5 ZNF687 RIPOR3 BBS2 STK11 FBXL6 RECQL4 NAT10 MMP2 EPHB2 CCDC73 DCBLD2 SEMA7A ITPR3 CATSPER1 SLC20A1 RHOF JMJD8 B3GNT9 INTS8 ZBTB25 DSE RPL26 ADIRF TTLL5 BLOC1S2 MAP3K12 ETS2 C2orf15 CMC1 PCOLCE EML5 DHX8 CEBPB CES2 MRPL52 ALG1 ZFP41 ATF3 PSMC3IP TRMT112 EIF2S1 DLEU7 MAN1A1 MMP24 FBXL3 WDR24 ATP5PB HPS3 CTSB SLC16A1 TNC OTUD4 RMC1 SDC1 CHIC2 EHF DUSP18 CXCR6 IL7 RHOBTB2 HIP1R SMURF2 PC JSRP1 TRAPPC4 MYBBP1A IL36RN KDSR DRAP1 RAB40A CIAO3 HDGF KHSRP RPS14 MYL5 ATP6V1C2 CYB5D1 C11orf68 TFPI2 SCAF1 MID1 IL6 NUDT22 NT5DC4 MLKL TMTC1 DDX31 L3MBTL2 DUSP5 GNGT1 PSMA1 NPM1 FIP1L1 CCDC25 MDH1B ZNF462 CYBA ASPH RNF25 NEFM TATDN2 RNF169 CCN6 MCF2L2 SUB1 PIGL C19orf81 DNAJC4 PLAUR MPDU1 ARL10 AKAP8 FAM20C TNFSF15 PLEC C3orf18 TOX4 ZNF276 SLC30A4 CA7 NFKBIA ODC1 LDHB TAGLN3 CRACR2B HMGA2 NAXD PHC1 NRG1 SEC61A2 HSP90AA1 BDKRB2 GNPDA2 U2AF2 SERPINB2 USP14 DPCD GCLC RUNX3 PHKG2 CITED2 STIP1 JUP SOX9 POU2F2 CCND1 CIITA LGALS8 CEP63 RPS6KL1 SPRY2 HPCA ATP6V1F SERPINB7 MT-ND3 GOLM1 ALOX12 MRPL34 ZNF132 EIF3L KAT5 CFLAR SDC4 GIGYF1 EGR1 ERMAP ZNF444 MRNIP FBXO24 EIF2AK1 IL1B FKBP15 ENOSF1 ITGB3BP CLMP ASPHD1 OAF PAX8 DNMT1 WTAP DIO2 MALSU1 SHANK1 TMEM200A MLPH DEPDC1 LEKR1 RASSF8 BRD3 LRRC8C SLC4A7 TMEM109 KIAA1755 ELFN2 ARSG TNIP1 GAPDHS WDR55 ORAI2 RAB7A EEF2 ERO1A RAD54L DIPK1B SLC25A26 PLIN2 RBIS GET1 METRNL CCL20 CDCP1 ZNF7 DNAH11 TAF9B GSTO2 ZNF235 DNALI1 PRMT6 BUD23 ESPN MAD1L1 ETFBKMT S100A1 TXNRD1 WIPI1 MCRIP2 CCDC183 WBP2NL CXCL3 NUCLEOLIN AIMP2 MT2A ZNF224 SAT1 S100A13 KCNJ14 CHEK2 PAPLN SERPINB11

Column: mmc5.xlsx-related_to_Fig2g_s2c-Unnamed_2
Genes (34): TOP2A COL1A2 MYLK HHIP TMSB10 GFRA1 TGFB1I1 C12orf75 SMC4 TPM1 GAS6 PTN VCAN PALLD TAGLN DCN CDH6 STMN1 FST H4C3 CDH11 COL1A1 CRIM1 ALCAM SERPINH1 THBS1 TK1 CAV1 HSPB1 AXL RRM2 COL5A2 CBX5 COL3A1

Column: mmc5.xlsx-related_to_Fig2g_s2c-Unnamed_3
Genes (21): H2BC12 GDF15 TFPI2 MT-ATP6 SLC6A15 TIMP1 PLAT MT-ND1 STC1 MT-ND3 SPON2 CTSA HRAS SERPINB2 PREX1 CRYL1 MMP3 CST3 TGM2 IL1B SQOR

Column: mmc5.xlsx-related_to_Fig2g_s2c-Unnamed_5
Genes (401): ORAI2 MT-ND5 SERPINB2 PIGW ICAM5 DTX2 PIK3CD MXRA5 TNFRSF1B SELENOH MRPL57 POLR3H P2RX5 GPATCH4 THADA MOSMO DCBLD2 STOML2 NT5E UQCRQ MMP1 CSTB SPATS2L TSC22D1 CAMK2N1 C1orf122 CCND1 NOP10 IL1B STUB1 CARD19 SOBP F3 RPS28 FGF2 CLDN1 CD109 PDCD5 PTPRU PLAT NME1 SNX9 TSGA10 RGS3 C19orf53 COX14 MYO10 UQCR10 KPNA4 SMAGP HPCAL1 GDF15 DUSP6 SPRY4 CDKN2A ARPC1A MTDH TIMM13 MEDAG PTX3 SLC20A1 SEMA7A TNFSF15 CRIP2 UBR7 LAMTOR1 ETF1 SERP1 TMEM185B OTUB2 ITPKA THEMIS2 SRA1 SH3BGRL3 MICAL2 INKA1 UPP1 IL6ST HTR7 DENR WLS NOP16 KXD1 ZNF865 RAB5IF CDKN2B SHC1 ADAMTS12 AP1S1 RGS17 NRG1 EGFR BMP2 MRPS12 PTP4A1 DDX21 CXCL1 SH2B3 RPL37 SNCA YKT6 ADD3 KAT2A EMC6 MT-ATP6 OAF RPL38 F2R LSM10 RPL35A METTL9 CORO2B SPRY2 COA6 CAPN2 RPL36 DRC4 ZNF92 RAB1A COA4 BBLN PTPRE ITGA2 TFPT HSPE1 ARPC5L IRAK1 MICOS10 PDXK MT2A MRM3 TBX3 DESI1 ODC1 SVIP LPXN DRAP1 UBTD1 COL6A1 EMP1 TMEM158 DUSP5 TMA7 MRPL36 SCO2 MCL1 NKX3-1 TIMP1 PLK2 TMEM135 POLR2L PPP1R15A MRPL12 UACA MMP14 ZNF227 TOMM7 UQCRH NEK10 JARID2 LIF SLC35D4 STC1 PDE9A BAALC EIF5B S100A13 ELOF1 EFHD2 INAFM1 SRM TMX4 NRP1 PDLIM4 EREG SMURF2 TYW3 FLRT3 PDCD6 ROMO1 ATP6V1F MRPL14 HK2 CPNE7 RPL37A RNF7 SLC25A37 CSF3 RPS12 LYPLA1 PXN KDSR TPBG FCRLB FAH ATP13A3 CD163L1 RNF128 RPS6KA3 SMAD1 TNFRSF25 PFDN2 IGIP NDUFAF2 AGK NPTX1 TRNP1 SLC4A7 IL1A DNMT3A ZMAT3 VASH1 SAV1 TOMM5 DCP1B C2CD2L MAP4K4 ARHGAP22 EVA1B TMEM132A HIPK2 RPS19BP1 DIRAS3 CHST11 LYAR TRIB1 MME TXNDC17 TOMM34 GNG11 ICAM1 TXNL4A SEC61A1 GPANK1 POLR2F ERCC1 POLD2 DCSTAMP TFPI2 KRT10 TNFRSF10D SMAP2 NDUFAF8 FAM227A TRIAP1 ATP5F1E CSNK2B MCFD2 IRAK2 ATP5MC1 CIB1 MBOAT7 SCG5 C2CD2 NR2F2 CDKN1A PSAP RPS29 PRELID1 GPX1 CD44 TSLIG3A ETV3 UBE2E3 SERPINF1 SS18L2 NRIP3 CEP97 POU2F2 NDUFS6 CHCHD10 AREG BCAP31 INSC DUS1L CXCL8 ENC1 SOX9 MEF2C AP2S1 PHETA1 CD9 MT-ND2 EYA2 BCL2A1 KREMEN1 SEMA3A OSBPL8 ITGB5 MT-ND1 NUMB CNIH3 PLAU POSTN MRPL52 FJX1 RNF19B LRRC17 NMT1 KCNMA1 E2F7 RBPJ UBE2M ATP5ME GMIP IER3 COPRS ZNF76 COL4A6 AMD1 B3GAT3 TRAPPC3 NTSR1 SNRPF UCHL3 LARP6 TLCD1 CD82 NUDT22 S100A16 PRSS3 DDX10 SLC16A6 ABRACL RPL22L1 SNAPC4 SLC2A6 APCDD1L GPC1 AURKAIP1 HES7 ATP5MK BTN2A2 RPS27 DUSP3 MT-ND3 ULK3 EGR3 NES DUSP4 ELFN2 COL18A1 SH3KBP1 PITPNC1 GOLGA4 SRSF9 BOLA3 PKIB BRI3 BLOC1S2 TNFRSF10B VAMP1 RPL41 SLC6A15 NAV1 PREX1 ELOB METTL26 S100A6 H4C8 BRK1 TMEM161A CSNK1E CLHC1 IDS EXOSC4 PHLDA2 TGM2 MRPL4 AKAP12 HMGA2 COPS9 PKIA TRPA1 SERPINE1 NKRF PHLDA1 MARS2 SELENOI UBL5 RPS21 METRN NPPC CDCP1 NICOL1 COL6A2 MCRIP2 GAL MPHOSPH6 WNT7B RER1 SVIL FRMD4A RAB27B GPRIN1 RBM38 UQCC5 HMGA1 CTSB MYEOV GEMIN4

Column: mmc3.xlsx-SCDE_time_course_sen-growing-TableS2_SCDE_of_time_course_experiment_senescence_growing_Related_to_Figure1
Caption: trajectory based on differential gene expression between growing and senescence (adjusted p < 0.05; **Table S2**)  Table S2. Differential Expression of RNA Sequencing Data, Related to Figures 1, 2, 3, and 4
Genes (651): AGAP3 APP ARL8A MOGS NINJ1 ATN1 NAV3 GMIP PRRC2A VEGFA PFKFB4 TBC1D2B EXOSC8 SREBF2 PHLDB1 ANGPTL4 VHL SMPD1 TPCN1 USP53 NIPAL3 TBC1D16 WNK1 CTSA JOSD2 RNF152 TSPYL2 CEP250 ZNF652 SIAE PRKD3 PRPF19 SLC25A37 NPDC1 CKAP2 COL7A1 TIGD5 H2AZ1 CLSTN1 RAB11B PSMD2 DMXL1 OSMR TRIB1 BBLN SRPX2 CHST2 SPC24 SLX9 COL6A2 GGA1 H2AC6 SLC25A10 INTS1 IGF2 AGPAT2 FAM234B ARSA PAPPA ADAMTSL1 ZNF444 UBALD1 METRN PLXNA1 FGF2 PCED1A TSPAN13 AMPD3 RGS17 PXDN ABCD1 ENG TRAPPC10 IL1B NCS1 ABCC5 ZBTB43 MRPL9 PLXNA3 ACO1 CLCN3 FKBP8 SF3A2 PTPN23 CLU CCDC80 CLCF1 ATP6V0A1 HRAS PKM AGO3 FLYWCH1 TNIP1 CXCL8 PLCB4 GM2A HDGFL2 RPL39L MAP3K11 IL6 SLC52A2 MSC H2BC12 PRDM1 CCNB1 DCN MAFF SLC75A1 ATP6V1A CLDN1 CD248 KMT2D ID2 AP2S1 TMEM158 B4GAT1 SMURF2 KLHL5 BHLHE40 DOT1L BTN2A2 COL4A1 DHX34 MEST SPRY4 PPARD CENPW CKS2 RAN PHC2 GGA3 METRNL TMEM156 SPPL2B MAPK12 NES IL11 SKA2 DOCK4 SPON2 LIMS1 IDS RUSC2 DGKQ MZF1 DHCR7 GSK3A ATP13A2 MMP14 DUSP6 CHPF2 NAB1 BPGM RPTOR SOCS3 HUWE1 COL4A2 SKA3 ATP6V1C1 SPEN SELENOM PLAU SLFN5 RIN2 KDM4C FOXF1 TNFRSF1B AFF1 FASN SCN9A CD151 GNS DCBLD1 BCL2L1 SHROOM1 OXTR TGM2 CCBE1 TPRG1L LIF TUBA1B DUSP1 COL6A1 KDM6B BCORL1 STC1 NME4 PPP1R15A DPP4 VAT1 DYNLL1 ARFGAP1 CST3 SBNO2 IRF2BP1 TRAF3 TRAPPC1 CIC TIPARP CLUH UQCC5 CAPNS1 TOGARAM1 PSMD3 SLC39A14 OSTM1 ATP13A3 CLMB PTGER2 NFE2L1 C2CD2 ELK1 NABP1 CDKN3 WNT5A NAT14 FDFT1 TRAF4 DDIT4 EVC ADAMTS12 EEIG1 PCNA IFNGR2 PTDSS2 MMP1 GRN CSNK1E DEDD2 NPC1 STMN1 SH3PXD2A NUAK1 GMNN MAST2 PEA15 ANPEP RC3H2 HDGF NRG1 UBE2Q1 PREX1 IL4R MLPH TTYH3 RHBDF2 SCYL1 ZDHHC8 PNPLA6 MSN TBC1D17 PLPPR2 DNAJC18 POLR2A CD46 CYBA GANAB TAOK2 NUCB1 PRICKLE2 HTT LDLR SLC20A1 SLC27A4 NICOL1 SLC25A6 PPDPF CARD19 LY6E KIAA1217 HGSNAT BTBD2 INHBA SERPINB2 BLTP2 ITPKC TBC1D10A AKT1S1 ABCA2 MXD4 GDF15 CHD8 ITGA2 GDI1 ITGA3 AP1S1 PIM3 LTBR TPP1 ACP6 TNFRSF10B HIVEP3 GABRB1 DOCK6 TICAM1 IGSF8 TMEM38B FLNA LRP1 TLCD5 TRAPPC2L UBE2Z FADS3 ANKRD52 MYADM MAP2K7 DPP7 SEMA6D HM13 PNPLA2 PTPA SRRM2 SPHK1 WSB1 TNFAIP3 ARMC5 SLC2A6 GPR68 GPR137 LIMK1 EFHD2 BRI3 PLD3 GAA LMO7 PEDS1 MAN2A1 BAZ2A ABCC10 HMGN2 PLXNB2 HK2 BCAR1 CSRNP1 MRC2 ESR1 CAMK2N1 GNG11 FGF5 ARID3A ANKRD42 PTPN12 CDCP1 TSC22D4 MAP1S PDE4B TMEM134 IGF2R SLC25A22 ANKRD36 DCBLD2 ATP6V0D1 ZNF217 FKBP3 RMC1 PIAS4 HLA-A OAF ITPRIPL2 ZFAND3 TMSB15A IRAK2 NAMPT SLC2A13 VASP PAG1 CEMIP2 ZNF770 RELB LAMB1 UBE2M ISG15 MEGF8 FGFRL1 CCNA2 SRCAP TSPAN14 NCOR2 SRPX BGN PSAP E2F7 ANXA2 SAMD8 PRKCSH CHST11 COL27A1 CHMP7 GK MCM6 GBA1 ODC1 SUSD6 SCARB1 TAGLN3 TFPI2 MCUB CNOT12 TMEM51 HPCAL1 SHC1 ANXA5 EPN1 TMEM63A PES1 CLIP2 CEBPB ARHGAP11A EREG MAP1A FBLN5 PGP SLC35C1 GRK6 CDC42EP2 ST3GAL1 ABHD17A PTCD1 PTMA EXOSC9 GNB2 MMP3 PXN VASN CSGALNACT2 CENPU SPPL3 CD81 ANKRD11 CHPF SIM2 ANKRD36B IER3 PIK3CD MAP2K2 S100A10 SPSB1 IGFBP7 CHCHD10 GIPC1 PLD1 PHLDA1 CALM2 RHBDF1 MIER3 GCLC DGKZ CDK9 BDKRB2 GJA1 F2RL1 CENPB TNFRSF10D ZNF697 KCTD17 PAMR1 NOL3 SLC4A7 ITGA1 FBRS TRPA1 MME MAFG APBA2 POU2F2 CD276 LAMA1 TRPS1 ZSWIM8 PPP1R16A ATP6V1F CDCA3 FXR2 JUNB TNS1 SQLE AMPD2 STC2 HSPA9 CDKN2B SLIT2 NTSR1 SLC16A6 ABLIM3 SDF4 EHD1 AGRN CAV1 ATG7 NFKBIA TMEM259 KDM5C CDC34 CAMTA2 SERINC2 SLC26A6 CACYBP ENC1 UBE2E1 CENPK ITGA5 AXL SUPT5H WBP2 XYLT2 ABCA1 WFS1 NFATC4 SCAF1 CDKN1A F3 MAP1LC3B IL6ST NOTCH1 FZD8 USP34 TSEN15 SETD5 INO80B NFKB2 MAP7D1 SQSTM1 MAN1B1 PCLAF ID3 ID1 PGAP6 SLC22A4 RAI14 CXCL2 TGOLN2 ANXA1 UBALD2 UBTD1 FNDC3B MID1IP1 SP140 EEF2 CLASP1 SYDE1 MGRN1 SEMA7A CSNK1G2 NFKBIZ BCL2A1 LRP10 SCAND1 PRSS12 GAK FAAP20 TFRC EIF4G1 PRC1 SCG5 PTN ZNF384 GPRC5A NCDN CANT1 FAH SAT1 MFGE8 HMGB2 RPA3 ATXN7L3 GRINA LAMP1 SLC33A2 ZBTB21 CSRP2 BRAT1 IRF1 NUMB MAP3K5 TRPV2 STARD13 STX4 MAN1A1 IGFBP4 MARK4 FAM120A ECE1 MBOAT7 HECTD4 AP2A1 ARID5B TGFB1 VPS18 PDLIM4 CD82 HMGA1 DRC4 NF1 SH3PXD2B AK5 NDRG1 NAV1 NPTN EXOSC4 TMEM131 RPS6KA3 PTX3 BIRC5 EVA1B PIMREG CD99 NCLN MXD1 COPE CCNB2 ZDHHC5 SEC16A OTUB2 SLC9A1 CTSD RHBDD3 NIBAN2 WLS LARP1 ATG2A STXBP1 TNIP2 VEGFB LSS RNF187 TMEM184B JUN LDB1 GYS1 U2AF2 NECAB3 PRR12 GFPT2 ZC3H12A TANC2 CNIH3 RNPEPL1 BCL9L MGAT5 KIF20A HDAC9 HES1 SQOR JAG1 TMEM132A TEX2 TLN1 PLEC SUPT6H FRMD4A SLC66A1

Column: mmc3.xlsx-SCDE_time_course_sen-growing-Unnamed_5
Genes (656): OSMR ADAMTS12 PTPN12 TSPYL2 EIF4G1 ANKRD11 SLC25A10 TANC2 PDLIM4 ZDHHC5 MAP7D1 ZNF444 ATG2A TMEM134 ZNF217 SYDE1 RIN2 SMURF2 ANKRD36B SHC1 SPC24 CANT1 GFPT2 MME GGA1 ESR1 SIAE UBALD1 ISG15 BTN2A2 COL4A1 CHPF2 AK5 CLIP2 NCLN PRKD3 CD276 KDM6B FNDC3B SCAND1 SLC26A6 TRPA1 FXR2 IRF2BP1 NFKBIA CD46 APBA2 ITGA2 PDE4B BTBD2 MAP1LC3B SBNO2 PFKFB4 SPON2 TTYH3 SLC2A6 CEMIP2 MAN1B1 TIPARP HDGF TBC1D17 IL6ST MAP3K11 CCDC80 RAN BCL9L HMGN2 NF1 TNFRSF1B NOL3 OXTR SLC16A6 NIBAN2 DMXL1 METRNL PIAS4 NECAB3 ZNF770 DCN CDC34 EEF2 PRDM1 ZC3H12A PTDSS2 PTMA COL6A1 CLASP1 LIMK1 INTS1 TPP1 CDCP1 TEX2 CAMK2N1 KCTD17 SLFN5 VASP EPN1 SLC20A1 PLEC CD99 MAFF ID2 MAP1S NCDN TRPS1 DHX34 POU2F2 PGAP6 CSNK1G2 ITPRIPL2 IL1B MGRN1 HK2 TPRG1L ARSA MLPH CXCL8 NFKB2 STC1 LRP10 ANXA2 TRIB1 IFNGR2 GIPC1 ABCC10 ACP6 PPP1R16A FZD8 CHCHD10 CLCF1 NPDC1 NUCB1 SEMA6D CCNB1 WFS1 ARHGAP23 TRAPPC1 PRR12 LIF AP2A1 FKBP8 LAMA1 USP53 NTSR1 F3 ZNF652 IRF1 IL4R NAT14 TRAF4 SPHK1 CXCL2 MMP14 GNS MIER3 LSS JUNB CAMTA2 ATP6V1C1 CLU PLXNB2 ARID3A CHD8 IDS ECE1 PNPLA2 EEIG1 HGSNAT ELK1 TRAPPC2L LY6E MAP3K5 ABHD17A PREX1 CACYBP TGOLN2 SERPINB2 TNFRSF10B DUSP1 CDKN1A ANGPTL4 MT-ND2 BAZ2A CCNB2 CTSA TMEM158 VHL TMEM184B ZFAND3 TNIP2 PAPPA UQCC5 CTSD FGF5 NINJ1 PKM SCAF1 CLUH NCS1 TAOK2 MZF1 ARMC5 SQLE CALM2 UBE2Q1 MSN FLYWCH1 IGFBP7 UBE2Z PPDPF CSNK1E MRPL9 HLA-A WSB1 LIMS1 CNOT12 ID1 BCL2A1 TMEM131 H2BC12 BBLN AGO3 LARP1 NPC1 RUSC2 GDI1 GNB2 IGSF8 GAK MAST2 MFGE8 U2AF2 DOT1L HDAC9 WNT5A UBE2M GRK6 CDK9 MID1IP1 FBRS GJA1 PHLDA1 TBC1D2B ACACA NUMB RMC1 FAM234B METRN PAMR1 SIM2 COL7A1 MEGF8 COL4A2 PRKCSH OSTM1 TFPI2 ITGA3 BCL2L1 HUWE1 VPS18 CNIH3 H2AC6 SOD2 GBA1 SCG5 FAM120A ZDHHC8 PTPA DDIT4 DCBLD1 SRRM2 NDRG1 ZNF384 SQOR GPR137 PRICKLE2 NIPAL3 SREBF2 TFRC EFHD2 CCNA2 AMPD3 SLC9A1 NICOL1 IGF2 NFATC4 NFE2L1 POLR2A ACO1 MOGS CSRNP1 TMEM63A ST3GAL1 RPA3 SCYL1 ABCC5 RAB11B PXDN ATG7 MARK4 NAB1 UBALD2 RPS6KA3 HTT CIC SUPT5H GABRB1 HRAS CEP250 TPCN1 PGP NABP1 RPL39L PSMD2 MAFG NES TLCD5 LMO7 CHST2 NAV1 ID3 GSK3A PLD3 HECTD4 WBP2 HMGB2 SEC16A SDF4 PAG1 SEMA7A IL6 S100A10 TOGARAM1 INO80B H2AZ1 TSC22D4 ANXA1 CHPF TRPV2 GAA FAH RPTOR CCBE1 SUPT6H PRRC2B CAV1 BGN SLC25A37 TNIP1 IL11 SLC25A6 MXD4 GRN AXL PTGER2 NAMPT CYBA CDCA3 ANPEP NUAK1 FRMD4A GPR68 SAMD8 CST3 DPP7 NME4 TNS1 CSRP2 E2F7 WLS GYS1 SRPX BLTP2 ZSWIM8 PRAG1 DUSP6 HES1 MCUB PTPN23 TMSB15A DGKZ SLC22A4 AKT1S1 HDGFL2 MT-ND1 MBOAT7 ABLIM3 PTCD1 BIRC5 SCARB1 CD81 SAT1 MGAT5 SCN9A GNG11 AP1S1 KIF20A PRSS12 IRAK2 SHROOM1 TIGD5 VEGFA TRAPPC10 SPSB1 LRP1 LDB1 VEGFB ITPKC GPRC5A ANXA5 SLC52A2 ENC1 BRAT1 SLC25A22 CDKN3 PCNA AGAP3 AMPD2 PNPLA6 CLCN3 MMP1 HIVEP3 RC3H2 CDKN2B PIM3 CENPW UBTD1 RGS17 STX4 EHD1 TSPAN13 LAMB1 JUN SP140 SKA3 C2CD2 AFF1 DGKQ CEBPB TMEM51 AGPAT2 DNAJC18 TGFB1 SOCS3 DEDD2 OAF INHBA NRG1 GMIP TRAF3 TMEM156 TLN1 SLIT2 STMN1 PEA15 AP2S1 MSC BHLHE40 TSPAN14 VAT1 CD82 MAPK12 PXN JAG1 ARID5B CSGALNACT2 TGM2 ANKRD42 HMGA1 PHC2 KLHL5 TNFAIP3 SPEN GRINA TNFRSF10D SF3A2 DCBLD2 MAP1A GANAB FASN ZBTB21 SLC4A7 LTBR MEST CAPNS1 NFKBIZ SRPX2 BPGM GCLC SERINC2 TMEM38B UBE2E1 RHBDD3 DHCR7 ATP6V1F COL6A2 PEDS1 EVA1B DPP4 EXOSC4 PLCB4 ADAMTSL1 AGRN TSEN15 PLAU ITGA1 ABCD1 STARD13 FDFT1 MAP2K7 CENPU USP34 ARL8A BCORL1 TICAM1 SRCAP IGF2R MCM6 FOXF1 ATP6V0D1 FKBP3 ATP13A3 SLC27A4 PHLDB1 MT-ND6 KIAA1217 CD248 SPPL2B CKAP2 MAN2A1 IER3 MMP3 FGF2 SH3PXD2A TMEM132A PRPF19 HSPA9 PRRC2A CD151 TBC1D10A CHST11 ATXN7L3 MRC2 FADS3 CKS2 SPPL3 SUSD6 JOSD2 CLMB TMEM259 ZNF697 SLC2A13 ATP6V0A1 LAMP1 OTUB2 EXOSC8 BDKRB2 MAN1A1 SLC35C1 PIK3CD PPARD PPP1R15A PRC1 FAAP20 GM2A ABCA2 GK IGFBP4 ANKRD36 PTN ZBTB43 NCOR2 PCLAF RNPEPL1 SLC75A1 RELB FBLN5 XYLT2 CENPK PLXNA3 CLDN1 EVC TAGLN3 BRI3 HPCAL1 SKA2 PES1 ATP6V1A PSAP SETD5 PTX3 DOCK4 DYNLL1 NOTCH1 ITGA5 CHMP7 APP CLSTN1 DRC4 SQSTM1 RAI14 PLD1 ARHGAP11A SLC39A14 MXD1 MAP2K2 GGA3 COPE SLC66A1 PALM2AKAP2 MYADM ANKRD52 ATP13A2 WNK1 SMPD1 SH3PXD2B ARFGAP1 PLXNA1 NPTN CENPB SLX9 KDM5C RHBDF2 BCAR1 SPRY4 PSMD3 NAV3 FLNA PIMREG COL27A1 GMNN CDC42EP2 DOCK6 ABCA1 TBC1D16 ENG STC2 KDM4C F2RL1 SLC33A2 VASN RNF187 ATN1 RHBDF1 TUBA1B ODC1 EREG HM13 STXBP1 CARD19 FGFRL1 EXOSC9 PCED1A LDLR GDF15 RNF152

Column: mmc3.xlsx-SCDE_time_course_growing-OIS-TableS2_SCDE_of_time_course_experiment_growing_OIS_Related_to_Figure_1
Genes (964): TMED10 UQCC5 HAT1 CBR3 TMEM259 TMEM63A ATP6V1A TOP2A RFC2 SLC39A14 RAB36 NUP85 CNN2 FOXM1 FN3KRP ATP5F1A ENTREP3 ARRDC4 HSPB1 METTL5 GFPT2 NEIL3 INHBA IGF2 TMPO CD151 BDNF SMC4 NF1 UTP11 TTLL4 PPP1R12C CSNK1E YWHAQ PHB1 HMGN3 ENY2 PBK KMT2D CYBA ESR1 RPL5 DYRK4 TRAF4 POLR2A UBE2C MAPK12 CCBE1 CCNA2 ANKRD36B CMSS1 H2BC12 TMEM47 PLCB4 BRI3 HNRNPK TEX30 ACAT2 TXNDC12 QSOX1 ATP5PB OSTC FAH SHCBP1 LSM3 DGLUCY RHBDF1 PSME3IP1 RNF187 IDH2 KIF18A EXOSC10 VCAN HMGB1 PDZD11 CDKN2C OSTM1 MAP1A TPX2 GMNN TMEM126A PRKCSH EEF2 TUBB6 ERLIN1 DOCK4 PDGFA SH3PXD2A SLIT2 TIMM17A PPP1R15A PRR11 PLXNB2 CLMB GLIPR2 CAV2 PLAU CRIM1 UBB MAST2 PHLDA1 SPSB1 SRRM2 TPCN1 PDE4B SCAF1 CTSD FZD7 TMEM158 GPR137 PLPPR2 HNRNPH1 PPARD CWC27 HMGN1 CENPW BLCAP CKS2 PRKCA EXOSC4 ARF4 PLXNA3 KDELR2 RNASEH2A SIX1 NUDT14 EPS8 MRPS18B PHGDH GRN PHLDA2 BBLN WBP4 CDC34 ARPC5 CENPE KNL1 STC1 H2AZ2 FGFRL1 SLC25A6 C6orf62 SRSF3 SLC6A15 CENPF SUPT6H H2AC6 PTTG1 ATXN7L3 CCNL2 NXNL2 MAP2K2 DKK1 NUTF2 CDK1 MED8 MCM10 PTMA EIF3I GGA1 PDIA3 SRPX ARMC9 MAN2A1 NQO1 LRRC59 TYMS PSMC2 NAT14 DUSP6 PLAT ANP32E CLDN1 ANKRD42 OXTR AVPI1 CAV1 ENO1 SACK1D GSK3A NREP TAGLN2 APOBEC3B LSM8 NUCB2 BUD31 PRC1 AK5 FZD8 NCAPG HMGA1 PRIM1 FANCD2 PPP1CA SHC1 GINS2 MYL12B H6PD SKA1 TMEM123 EVC IL11 TMEM156 NFKBIA CAVIN3 BRCA1 AURKB CENPU PKM EIF5 TLCD5 CNOT12 WDR76 GNS IL1B CD276 MRPS15 PLPP3 TBC1D2 CAVIN1 VEGFA CCN1 MLPH TNFRSF1B GPR68 FAM204A GAA PSMB2 PGP DEPDC1 GYS1 KIF20B ABCA2 ABLIM3 RPL39L PDLIM4 TNFAIP3 ACTL6A FXR2 SPG7 NRM H3-3B PCLAF HHIP ZWINT CKS1B NACC1 KNSTRN MELK VEGFB KDM6B TPRG1L RAD51 TBC1D16 CALM2 CYB5A DERA CFL2 CPAP LDB1 NSMCE1 DCK TNFRSF10D PLEKHA2 LOX SNRPD1 ENC1 SMC3 SRSF7 PCID2 MCM4 OTUB2 NCAPH PARP1 NCLN NFKBIZ HDGF THRAP3 GABRB1 ATP6V1F RPL3 POLR2G HAUS8 VASN PTPN12 PRDX3 MYH10 GM2A CD82 DUT FKBP7 PAICS NACA CENPM FBXO5 C12orf75 RAP1GDS1 BCL2L1 CNIH3 PSMC3 TGFB1 PRPF19 MORF4L2 RRM2 CDCA5 RPS7 HRAS RPL36AL B2M BCL2A1 SUMO1 CLSPN ATP5F1C LY6E MT2A DUSP3 MID1IP1 SKA2 ORC6 NDUFB6 RHEB TRIP13 ATP6V1C1 EVA1B DPP7 RRM1 MET KPNA2 CASP6 FRG1 EXOSC8 SELENOK TAGLN3 LAPTM4A NAMPT ODC1 FLYWCH1 SHROOM1 MAP3K11 TUBA1C ANKRD13A ZC3H12A DRG1 CD81 DHX34 PGAP6 IL1RAPL1 TMEM134 EVA1A TRPS1 GGA3 H2AZ1 TAGLN CSRP1 PTDSS2 PCNA RIN2 COL1A1 CBX1 IL6 NDUFA12 CTNNAL1 RAN GPX8 TMEM51 RFC3 BARD1 MYL12A TPP1 KIAA1217 MRPL13 HPF1 NUSAP1 TRPA1 NFE2L1 ZNF738 CDCA8 FKBP8 SBNO2 DEPDC1B SNRPE NOTCH1 BRIX1 DEDD2 CENPN SMIM30 CSRP2 SLC33A2 AXL SGSH LIMK1 UBTD1 CNRIP1 JAG1 SLC25A22 HNRNPH3 FBLN1 DIAPH3 DPP4 C2CD2 RHBDF2 USP34 FZD2 PTPA ANXA5 VIM EIF1AX GTSE1 CLCN3 CNBP TRAPPC2L STX4 SLC26A11 U2AF1 TSPAN14 STXBP1 CDH2 CKAP2L KCNK2 SLFN5 NIPAL3 CAP2 COL3A1 SRP9 CENPK CDK2 SPARC SKP1 HMGN2 POMP RPS6KA3 SEC13 SLC38A2 MYPOP ATN1 TPM3 RDX BCAS2 PHC2 CDK6 PREX1 VAT1 ANPEP MANBAL CDC42EP2 ALCAM CDKN1A CWC15 CALCOCO1 OXCT1 MME TK1 CST3 POLQ PPP1R16A TMEM106C BANF1 OAF ARPC2 PNPLA6 AP2S1 EZR HPRT1 JOSD2 AHNAK2 BUB1 HMGB3 NSDHL S100A10 ITPRIPL2 RAD51AP1 TPM1 AK6 CDKN3 MYOF CDH11 PRSS12 UBE2I PRDX6 CLU MRPL18 SREBF2 POC5 CHMP2A ZBTB43 PTN ANKRD52 NONO AGRN NUF2 TXNL1 CIC PLD1 TUBB RHOA MAP1LC3B MMP14 GBP1 RBMX TIMP1 S1PR1 PAPPA KIF23 CCNB2 COL12A1 CDK9 HJURP KIF11 VTA1 CKAP2 AURKA DCBLD2 TNIP1 TGFB1I1 NINJ1 SRSF2 PSAP SGO1 PHLDB1 ESCO2 SUSD6 ITGB3BP SCYL1 RMI2 HNRNPR LYST BIRC5 TFRC CTSC LIF MARK4 FAM3A SMC2 ACTG2 ABHD17A FADS3 DUSP12 CEBPB TRPV2 MRPL39 SASH1 GK PLK1 MAP4K2 TSEN15 IRAK2 FH AGPAT2 MSRB3 ARID5B DOT1L SP140 UAP1 FGF2 TMSB10 TNFSF4 TNFRSF10B ZCCHC7 EHD1 NCAPD2 PIM3 CHPF2 ISG15 MAFF SLC52A2 DYNLL1 PLAC9 ATP6V1G1 PHF23 TBC1D10A TTK PIMREG PSMC3IP HNRNPA2B1 SNAPC5 KIF20A CACYBP MDH1 COL6A3 CSGALNACT2 DLGAP5 ALDH7A1 POU2F2 PAMR1 VPS29 CDC45 SEMA7A LAMA1 GDI1 NCKAP5L CNOT9 GAPDH DHCR7 ERH DGUOK CENPP GJA1 AP2A1 LGALS1 CHST2 PARPBP SLC16A6 HOXA3 BCR ZFAND5 ATP2B4 TRIB1 ID1 PTGER2 GRINA CCT5 TSPYL2 RHBDD3 SPON2 AMPD2 KLF2 UBE2Q1 NABP1 NECAB3 YWHAH SAT1 SPC25 SOCS2 TGM2 TANC2 HES1 MMP3 ILF2 H4C3 ISCA2 CXCL8 TCP1 TIMP3 SDF4 SLC25A37 SNRNP40 WBP2 PFDN4 SRPX2 TRIM59 LRP1 E2F7 RAB3B LMO7 HMMR CLUH SUPT5H SLC66A1 MIS18A AHNAK TIPARP COL1A2 CALU FKBP3 MKI67 CENPQ MCM5 MCTS1 CAMK2D ATP6V0D1 NUMB CHCHD10 FOSL1 TACC3 RPA3 KIF15 RPS2 FHL2 TROAP PHF5A STMP1 ANXA2 MGST1 SPC24 TMEM14B DEK IQGAP3 DNAJC15 LAMC2 ITGA4 PSMG3 EIF4G1 HPCAL1 CCT4 SLC6A8 ITGA6 ANKRD36 GUSB ZNF770 MCM7 TFPI2 DPM3 MGRN1 HAUS1 AP3S1 MRPL1 UBE2T NDC80 NRG1 LARP7 CELF1 GGH IGF2R MRPL9 KCTD13 TXN B4GALT7 ABCA1 TMSB15A ACTG1 PFKFB4 NDUFC2 FKBP1A FDFT1 SOX11 ECI2 METRNL HACD3 UBE2N ATP13A3 MAP9 POLA1 PGPEP1 SRSF6 IDS GLT8D1 SQSTM1 CSNK1G2 TPRKB SEMA6D BGN ELOB FGF1 UBE2M SLC20A1 STMN1 DDA1 GFRA1 SLX9 PLEC AKT1S1 JUP ARFGAP1 CCDC80 ADAMTS12 SERPINB2 VPS18 IER3 SPRY4 STAT6 DSTN CXCL12 BLTP2 COL27A1 SUCLG1 NME7 JUNB CSNK1D WNK1 METRN TSC22D4 ADSL HMBS CDCA3 NANS SCAND1 THY1 NEXN PXN DEPDC7 SKA3 AMPD3 XYLT2 GNB2 AMOTL2 KCTD17 MCUB SEPTIN7 DCN MBOAT7 LMNA ASPM SKIC8 FGF5 PLP2 CD46 FST SLC8A1 TMEM154 COL6A1 SMS PLXNA1 CTSA RANBP1 SUMO2 CHTF18 UBE2E1 LRP10 PFDN1 ASF1B HIVEP3 KIF4A HELLS ARSJ RPL6 SCN9A FSTL1 GLUL CHST11 FLOT1 ZFAND3 UBALD2 SLC2A6 RGS17 TMSB4X USP53 ACTA2 MYBL2 TPM4 ZCRB1 MRPL3 MAD2L1 RBMS3 ZDHHC5 STEAP1 ZWILCH CDH6 MAGOHB TPGS2 RFC4 TNIP2 BCAR1 LRFN3 LTBR COL6A2 ARHGAP11A NRAS SREBF1 SYDE1 CXCL2 RELB ARL8A MEST FEN1 ITGB1BP1 KDM5C NOL3 NPM1 RAC2 HIKESHI PLD3 TLN1 CDH4 ID2 RBBP7 DNMT1 LSM5 TMEM131 NCAPG2 CDC25B RETREG2 OSMR HNRNPC C8orf88 ANGPTL4 LDHA GDF15 CDCP1 MXD4 MCM3 CHRM2 DKK3 NUP37 PSIP1 GMIP SMAD9 FASN BCAT1 HNRNPA1 SLC22A4 NFKB2 MYBL1 BTBD2 TMEM14A MT1X NSMF PRRC2A TRAF3IP2 CCNB1 COL5A2 PRKD3 NIBAN2 EREG EIF4G2 DTYMK FAAP20 LDLR MAFG TMCO1 CEP55 ZSWIM8 BUB3 CSRNP1 USP1 SGCB ANP32B CBX5 CCT6A NTSR1 KIF2C HTT HMGB2 ATG3 MCM2 RAP2B ETFA NPDC1 STEAP3 SLC9A1 CHPF CNN3 MACROH2A2 NUDT5 ESD TBC1D17 HMGA2 TICAM1 RAB18 SH3BGRL3 SQOR SPDL1 DDX39A PNPLA2 MRPL48 FBRS TUBA1B IL4R EFHD2 ATG7 MMP1 ELK1 IFT25 TMEM132A VDAC3 UBE4B MAP7D1 SCARA3 NCOR2 CDC23 ANLN ANXA1 EXOSC9 LPCAT1 HK2 ID3 TTYH3 MCM6 SLC2A13 GPD2 F2RL1 YWHAZ ZNF217 SGO2 SCG5
